Paper: PMC7746648
Source: Rummagene, which extracts columns of genes from supplementary tables. Genes are given as human symbols even where the study used another organism, and not in the table's order.

Column: Table_1.docx-2-Green_Module_1
Caption: detailed traits of immune status among the 16 older adults were listed in the **Table S1**  Click here for additional data file
Genes (10): ADAM8, CD177, CD53, CD59, CEACAM3, CLEC4D, FCAR, FPR2, GPR84, MCEMP1

Column: Table_1.docx-2-Black_Module_1
Caption: detailed traits of immune status among the 16 older adults were listed in the **Table S1**  Click here for additional data file
Genes (10): CLU, EGF, F13A1, ITGA2B, MMRN1, PPBP, PROS1, SELP, SERPINE1, SPARC
